Paper: PMC9805873
Source: Rummagene, which extracts columns of genes from supplementary tables. Genes are given as human symbols even where the study used another organism, and not in the table's order.

Column: Supp_TableS4.xlsx-Sheet2-Gene
Caption: using TaqMan Gene Expression Master Mix (Applied Biosystems; 4369016) and TaqMan Gene Expression Assays (**Supplementary Table S4**)  Supplemental data
Genes (32): ACTB, BRCA1, CANX, CBX1, CD151, CD46, CDC20, CXCR3, DNA2, GAPDH, HBP1, KIF11, LBR, MRE11, POLA1, POLE, PPIB, PSMA2, PSMD11, PSMD3, PSMD7, PSMD8, RPA1, RPA2, RPA3, RRM2, SEL1L, SETD3, SOX2, ST3GAL4, TFRC, VCP

Column: Supp_TableS1.xlsx-Sheet1-Symbol
Caption: Sequence- and ligation-independent cloning was used to join repressor domains (**Supplementary Table S1**)  Supplemental data
Genes (5): BCL6, MBD3, PPP1R8, SALL1, SUDS3

Column: Supp_Data.xlsx-U2OS_dCas9-KRAB_vs_WT-id
Caption: (24) or dCas9-SALL1-SDS3 (33) when compared to the WT cell line (Supplementary Fig. S3A, **Supplementary File S1**)  Supplemental data
Genes (15): APLNR, BIVM-ERCC5, COL1A2, COL2A1, FAM47E-STBD1, FMC1-LUC7L2, H4C12, HBB, IGFBP3, KRT19, MEST, MUC16, PGBD3, SAA1, SULT1A3

Column: Supp_Data.xlsx-dCas9-SALL1-SDS3_CD46_indiv-id
Caption: (24) or dCas9-SALL1-SDS3 (33) when compared to the WT cell line (Supplementary Fig. S3A, **Supplementary File S1**)  Supplemental data
Genes (33): ANGPT2, APLNR, C8orf44-SGK3, CARD18, CCDC180, CD46, CLIC5, COMMD3-BMI1, CUZD1, DNAAF8, GBP2, GDPD3, GJD4, GTSF1, H3C14, HBB, IGF2BP3, IGFBP3, IRF5, KIAA0408, KRT19, MICOS10-NBL1, MPZ, MRO, MYL1, NAPSA, PGBD3, PIWIL4, RPL36A-HNRNPH2, S100A5, SULT1A3, TACSTD2, TG

Column: Supp_Data.xlsx-dCas9-KRAB_CD46_indiv-id
Caption: (24) or dCas9-SALL1-SDS3 (33) when compared to the WT cell line (Supplementary Fig. S3A, **Supplementary File S1**)  Supplemental data
Genes (40): AGPAT3, ATP5MF-PTCD1, B3GNT7, BIVM-ERCC5, C1QL2, C8orf44-SGK3, CCDC180, CD46, CLDN6, CT45A3, CTAGE8, CUZD1, FAM53A, FAM86B2, FOXD4L6, GCOM1, GOLGA6L19, GOLGA8G, GRIN2A, HBB, IGF2BP3, IGFBP3, KRT19, LOC101929601, LOC101929627, LPA, MUC16, PCDHGB3, PEDS1-UBE2V1, PGBD3, RNF103-CHMP3, RPL36A-HNRNPH2, SACK1A, SCHIP1, SERPINB2, SLC7A10, TACSTD2, TICAM2, TP53TG3C, ZNF559-ZNF177

Column: Supp_Data.xlsx-dCas9-SALL1-SDS3_CD46_pool-id
Caption: (24) or dCas9-SALL1-SDS3 (33) when compared to the WT cell line (Supplementary Fig. S3A, **Supplementary File S1**)  Supplemental data
Genes (22): APLNR, ARMCX5-GPRASP2, BIVM-ERCC5, C8orf44-SGK3, CD46, CST6, FMC1-LUC7L2, GCOM1, HBB, IGFBP3, JMJD7-PLA2G4B, KRT19, MEST, PEDS1-UBE2V1, PHOSPHO2-KLHL23, PLA2G4A, RPL36A-HNRNPH2, SPINT1, SULT1A3, TACSTD2, TP53TG3C, TSSK2

Column: Supp_Data.xlsx-CD46_siRNA_pool-id
Caption: (24) or dCas9-SALL1-SDS3 (33) when compared to the WT cell line (Supplementary Fig. S3A, **Supplementary File S1**)  Supplemental data
Genes (125): ADAMTS5, ADGRG2, ALDH1A2, ALDH4A1, ANO1, ANXA8L1, APLNR, APOD, ARHGAP8, ARL14, ASIC4, ATP5MF-PTCD1, BAALC, BHLHA15, CA10, CA9, CACNA2D3, CBR3, CCDC154, CCDC177, CCL4, CCR1, CD46, CDH15, CENPVL2, CGB2, CPLX1, CSRP3, CST1, CXCL5, CXCR4, DEUP1, DNAJB9, DOK7, EFHD1, ESCO2, F5, FLG, FNDC5, FSTL5, GASK1A, GDF15, GFRA2, GLYATL2, GOLGA7B, GPRIN3, H4C12, HCN1, HMX3, HSPA6, JMJD7-PLA2G4B, KLK5, KLRD1, KRCC1, KRT14, KRT23, KRTAP2-4, LGMN, LOC101929601, LRATD1, LRRC7, LRRC8B, MASP1, MEDAG, MEST, MMD, MYCN, NEBL, NGF, NPPB, NPY1R, NTS, OASL, OTOGL, P2RY11, PADI3, PADI4, PAK6, PARD6A, PCDHGA2, PCDHGA5, PCDHGA7, PEDS1-UBE2V1, PGK1, PHOSPHO2-KLHL23, PLCH2, PPAN-P2RY11, PRF1, PTGER2, R3HDML, RASSF5, RND2, RNF103-CHMP3, RUNDC3A, SEC24D, SEC61G, SHISA2, SLC26A11, SLC30A2, SLC45A1, SLITRK4, SPAAR, SULT1A3, SULT1A4, SYP, TBXT, TIMP3, TMEM198, TMSB15A, TNFRSF19, TNFRSF8, TNFSF15, TRIM39-RPP21, TRIM49C, TRPV2, TSPOAP1, TTC7B, VGF, WFDC10B, WNT11, WNT4, WNT9A, ZNF385D, ZNF559-ZNF177, ZNF843

Column: Supp_Data.xlsx-dCas9-SALL1-SDS3_PPIB_indiv-id
Caption: (24) or dCas9-SALL1-SDS3 (33) when compared to the WT cell line (Supplementary Fig. S3A, **Supplementary File S1**)  Supplemental data
Genes (36): ADAMTS18, ANGPT2, APLNR, ATP5MF-PTCD1, BIVM-ERCC5, C8orf44-SGK3, CCKBR, CD24, DNAAF4, FAM47E-STBD1, FMC1-LUC7L2, GCOM1, HBA1, HBA2, HBB, HSFX2, IGF2BP3, IMPG2, IRF6, KIAA0408, LGI4, LOC101929601, LOC101929627, MEST, MMP10, PHOSPHO2-KLHL23, PI3, PPAN-P2RY11, PPIB, SIX1, SLITRK4, SULT1A3, SULT1A4, TBXT, TICAM2, TRIM6-TRIM34

Column: Supp_Data.xlsx-dCas9-KRAB_PPIB_indiv-id
Caption: (24) or dCas9-SALL1-SDS3 (33) when compared to the WT cell line (Supplementary Fig. S3A, **Supplementary File S1**)  Supplemental data
Genes (24): APLNR, BIVM-ERCC5, DCST2, DGCR6, EHF, FAM47E-STBD1, FMC1-LUC7L2, GOLGA8G, H3C14, H4C12, HBB, IGFBP3, KRT19, LOC101929601, MEST, NXF2B, PGBD3, PHOSPHO2-KLHL23, PPIB, RNF103-CHMP3, SCHIP1, SULT1A3, TACSTD2, TSSK2

Column: Supp_Data.xlsx-dCas9-SALL1-SDS3_PPIB_pool-id
Caption: (24) or dCas9-SALL1-SDS3 (33) when compared to the WT cell line (Supplementary Fig. S3A, **Supplementary File S1**)  Supplemental data
Genes (23): APLNR, CA9, CCDC180, CD93, CNTF, COXFA4L3, CXCR4, FMC1-LUC7L2, GABRR1, HBB, HPR, IGFBP3, JMJD7-PLA2G4B, LGR6, MEST, MICOS10-NBL1, MUC4, NXF2B, PPIB, SULF1, SULT1A3, TACSTD2, TSSK2

Column: Supp_Data.xlsx-PPIB_siRNA_pool-id
Caption: (24) or dCas9-SALL1-SDS3 (33) when compared to the WT cell line (Supplementary Fig. S3A, **Supplementary File S1**)  Supplemental data
Genes (21): APLNR, ARHGAP8, ATP5MF-PTCD1, BIVM-ERCC5, CENPVL2, CXCR4, H3C14, H4C12, HBB, JMJD7-PLA2G4B, LDLRAD2, LOC101929601, MEST, MYO18A, PHOSPHO2-KLHL23, PPAN-P2RY11, PPIB, RPL36A-HNRNPH2, SNX22, TNF, TRIM6-TRIM34

Column: Supp_Data.xlsx-dCas9-SALL1-SDS3_SEL1L_indiv-id
Caption: (24) or dCas9-SALL1-SDS3 (33) when compared to the WT cell line (Supplementary Fig. S3A, **Supplementary File S1**)  Supplemental data
Genes (39): ABCA10, AGT, APLNR, ARMCX5-GPRASP2, ATP5MF-PTCD1, BEST3, CCDC169, CDH15, CGB2, CHI3L1, COMMD3-BMI1, DGCR6, F8A3, FMC1-LUC7L2, H3C15, H4C12, H4C15, HBA2, HBB, IGFBP3, IMPG2, ITIH5, KIAA0408, KRT19, LOC101929601, LOC101929627, NCAN, PCDHA8, PHOSPHO2-KLHL23, PLCH2, PPAN-P2RY11, SEL1L, SIGLEC16, SULT1A3, TACSTD2, TBXT, TCIM, TP53TG3, TRIM6-TRIM34

Column: Supp_Data.xlsx-dCas9-KRAB_SEL1L_indiv-id
Caption: (24) or dCas9-SALL1-SDS3 (33) when compared to the WT cell line (Supplementary Fig. S3A, **Supplementary File S1**)  Supplemental data
Genes (60): ABCB5, ACOX2, ANGPT4, ANKK1, ARG1, BIVM-ERCC5, CCDC180, CCN5, CDHR5, CDK15, CHI3L1, CHIA, DAB1, DEPTOR, FAM153A, FAM47E-STBD1, FMC1-LUC7L2, G0S2, H4C12, HBB, HEPH, HSD17B2, IGFL2, IL1A, IL24, IL33R, KISS1, KRT14, KRT5, KRT6A, LOC101929627, MMP10, NOS2, NPIPB8, NWD1, OR2T33, PCDHGA3, PEDS1-UBE2V1, PGBD3, PIWIL4, PPAN-P2RY11, R3HDML, RCSD1, RNF103-CHMP3, RPL36A-HNRNPH2, SCHIP1, SEL1L, SELENOP, SLC7A10, STC2, SULT1A4, SYT9, TNFSF8, TP53TG3, TRIM6-TRIM34, VILL, VNN1, VSTM2L, ZNF385D, ZP1

Column: Supp_Data.xlsx-dCas9-SALL1-SDS3_SEL1L_pool-id
Caption: (24) or dCas9-SALL1-SDS3 (33) when compared to the WT cell line (Supplementary Fig. S3A, **Supplementary File S1**)  Supplemental data
Genes (35): ABTB3, APLNR, ATP5MF-PTCD1, BIVM-ERCC5, CARMIL3, CGB2, GCOM1, GYS2, H3C14, H3C15, H4C11, HPR, IGFBP3, JMJD7-PLA2G4B, KRT19, LMOD3, MEST, MYH6, NEU4, PHOSPHO2-KLHL23, PIGZ, POTEJ, PPAN-P2RY11, PRODH, PRSS23, RPL36A-HNRNPH2, RSPH10B2, S100A9, SEL1L, SPANXC, STC2, TACSTD2, TICAM2, TP53TG3C, XK

Column: Supp_Data.xlsx-SEL1L_siRNA_pool-id
Caption: (24) or dCas9-SALL1-SDS3 (33) when compared to the WT cell line (Supplementary Fig. S3A, **Supplementary File S1**)  Supplemental data
Genes (87): ABCB5, ALPP, ANGPT4, APOL4, ARHGAP8, ATP5MF-PTCD1, BAAT, BIRC7, BIVM-ERCC5, BST2, C1QTNF12, C1QTNF3, C2orf72, CALML3, CCDC69, CCR1, CDK15, CHRDL1, COL1A2, COL20A1, COL3A1, CTLA4, CXCL14, DCN, DNAH2, EHF, ELOVL4, ERG, F13A1, FGF17, FOXS1, GLS2, GOLGA7B, GRM5, H2AC7, HYI, IGFBP3, IMPG2, KCNA1, KCNA2, KLHDC8A, KLRD1, KRT71, LOC101929601, LTB, LY6H, MEDAG, MEST, MMP7, MMP8, MOXD1, MYBPC2, NAALAD2, NKAIN4, NTNG1, PCDHB7, PCDHGA6, PCYT1B, PMF1-BGLAP, PPAN-P2RY11, PRND, PSAPL1, PTGIS, PVALB, R3HDML, RASAL1, RGPD2, RHOJ, RUBCNL, SCN2B, SECTM1, SEL1L, SERPINF1, STEAP4, SULT1A4, TICAM2, TJP3, TMPRSS3, TNFRSF8, TNNT2, TRIM39-RPP21, TRIM49C, TRIM6-TRIM34, VSIG1, ZMYND15, ZNF843, ZP1

Column: Supp_TableS2.xlsx-Sheet2-Dharmacon_CRISPRmod_CRISPRi_synthetic_sgRNAs
Caption: nuclease stability, delivered as an equimolar pool of the top three algorithmically ranked sgRNAs (**Supplementary Table S2**)  Supplemental data
Genes (29): BRCA1, CANX, CBX1, CD46, CDC20, CXCR3, DNA2, HBP1, KIF11, LBR, MRE11, POLA1, POLE, PPIB, PSMA2, PSMD11, PSMD3, PSMD7, PSMD8, RPA1, RPA2, RPA3, RRM2, SEL1L, SETD3, SOX2, ST3GAL4, TFRC, VCP
